Source: Rummagene, which extracts columns of genes from supplementary tables. Genes are given as human symbols even where the study used another organism, and not in the table's order.

Genes (126): ACTB, ALOX5AP, ANAPC16, ARHGDIB, ARHGEF6, ARID5A, B2M, BATF, BCL3, BTG1, BTG2, C1orf162, C3AR1, CCL5, CCR1, CD2, CD27, CD3D, CD4, CD53, CD74, CD79A, CD8A, CDKN1B, CLEC2B, CRTAP, CSF1, CSK, CTSC, CTSW, CXCL13, DHRS3, DOCK10, DOK2, EFHD2, ETS1, FCER1G, FCGR3A, FOXP3, GADD45B, GALM, GBP2, GBP4, GIMAP4, GIMAP7, GMFG, GNAI2, GPX1, GZMA, GZMB, HCLS1, ID2, IKZF2, IL10RA, IL27RA, IL2RA, IL2RB, IL2RG, IL32, IL4R, IRF2, ISCU, ITM2A, JAK1, LAPTM5, LCP2, LPXN, LTB, MAT2B, MBD2, MLLT6, MOB3A, MVP, NCF4, NECAP2, NFKB1, NFKB2, NFKBIA, NKG7, OPTN, ORMDL3, PIK3IP1, PIM2, PLEK, PRF1, PSMB8, PTPRC, RAP1A, RFTN1, RFX5, RGCC, RHOG, SAMHD1, SEL1L3, SELL, SELPLG, SERPINB9, SH3BGRL, SLAMF7, SLC25A3, SMAP2, SOCS3, SRGN, STAT1, SYNGR2, TAP1, TAPBPL, TIGIT, TMSB10, TNFAIP3, TNFRSF1B, TNFRSF4, TNFRSF9, TNFSF13B, TNIP1, TRIM14, TSC22D3, TXNDC11, TYMP, TYROBP, UBC, UCP2, VAMP8, VOPP1, ZFP36L1, ZFP36L2
Column: Table1.xlsx-Additional_file_2_Table_S1-gene

Paper: PMC11985843
